Paper: PMC9077913
Gene lists read by software from the paper's tables and supplementary files (Rummagene). Names were converted to human gene symbols, whatever the organism studied; row order is not kept.

Column: 12885_2022_Article_9580.nxml--Gene
Caption: Using pre-treatment gene expression data of **2**  Significant associations of gene expression and logGI50 of Indian Natural Products in the NCI-60 cell line panelMYBBEND7ZBTB33NHSWWC1TRMT112RBMS2EHD2PROSER2SMAP2BAGEC6orf89EGFRPDLIM1ZNF48CNPPD1CLMPATP1A1ADAM9MON1AZNF319HKDC1CD151AJUBATLN1HESX1MMP24TJP1TNFRSF12AZFP36L1NNMTBIN1MTCL1TNFRSF1ALOC101241902GOLGA6L5PSLAMF6UCKL1ILF2P1NUAK2PUS3C2CD2LNRP1LRRN4SLC35F3ZNF639FNIP1ZNF629FRAT2NR2F2ITGB1CLDN1ZNF823FOXN4OGFOD2SDHCLCP1PBX4PFKFB2KIR2DL2SLC7A11ATAD3BPDCD11HNRNPRRPL34P6RPL11PNRC2HDHD2RPL34HNRNPA1P55NOLC1NPM3NR2F1ERICH1SRPK1RPS10P2RBMXP1RPL21P134C5orf15CCDC149RPL13AP3ADAT2HIF1ASLC7A11-AS1SPENACTN4P1SMARCC1RPSAP56RPL10AP2HNRNPA1P64RPL34P18SRRM1FBXL2RSL24D1G6PDPFN4RPS4XP8RPS4XP1RPS10P5ETNK2HNRNPA1P4HNRNPA1L2ITGAVRPL27APRPSARPL21P44SRXN1TSKUSGF29RPS4XP2HDAC10EEF1B2P1LINC00472HMBOX1REEP3RPS4XP19NOC2LMYCALDH3A2RCC2P4KHDRBS1DFFBHNRNPA1P35CAPN2ANLNAHNAK2LOC344887EIF4BP9RPL29P7LOC100128816CUEDC1CLIP4CRKLPGRMC1RPL21P12ATAD3ALRRC8AAFAP1CAMSAP2NEU3RPS11P1MT2P1IKZF5RPL34P31FIGNELP2HNRNPCP3RPSAP47MTPAPRPL21P120CRACR2ANQO1RPS10PDGFCDARSANXA2P1EIF4BP5PDSS1RPL7AP12RASAL2COL4A1SFXN2HNRNPMPDGFDRPL36AP39HNRNPA1P13SNORA14BBICC1PRSS23RPL6HNRNPA1P8TAF5PRTGITGA3CTSDGALNT10TFAP4
Genes (133): ADAM9, ADAT2, AFAP1, AHNAK2, AJUBA, ALDH3A2, ANLN, ATAD3A, ATAD3B, ATP1A1, BAGE, BEND7, BICC1, BIN1, C2CD2L, C5orf15, C6orf89, CAMSAP2, CAPN2, CCDC149, CD151, CLDN1, CLIP4, CLMP, CNPPD1, COL4A1, CRACR2A, CRKL, CTSD, CUEDC1, DARS1, DFFB, EGFR, EHD2, ELP2, ERICH1, ETNK2, FBXL2, FIGN, FNIP1, FOXN4, FRAT2, G6PD, GALNT10, HDAC10, HDHD2, HESX1, HIF1A, HKDC1, HMBOX1, HNRNPA1L2, HNRNPM, HNRNPR, IKZF5, ITGA3, ITGAV, ITGB1, KHDRBS1, KIR2DL2, LCP1, LRRC8A, LRRN4, MMP24, MON1A, MTCL1, MTPAP, MYB, MYC, NEU3, NHS, NNMT, NOC2L, NOLC1, NPM3, NQO1, NR2F1, NR2F2, NRP1, NUAK2, OGFOD2, PBX4, PDCD11, PDGFC, PDGFD, PDLIM1, PDSS1, PFKFB2, PFN4, PGRMC1, PNRC2, PROSER2, PRSS23, PRTG, PUS3, RASAL2, RBMS2, RBMX, REEP3, RPL11, RPL34, RPL6, RPS10, RPSA, RSL24D1, SDHC, SFXN2, SGF29, SLAMF6, SLC35F3, SLC7A11, SMAP2, SMARCC1, SPEN, SRPK1, SRRM1, SRXN1, TAF5, TFAP4, TJP1, TLN1, TNFRSF12A, TNFRSF1A, TRMT112, TSKU, UCKL1, WWC1, ZBTB33, ZFP36L1, ZNF319, ZNF48, ZNF629, ZNF639, ZNF823
